Paper: PMC5804081
Gene lists read by software from the paper's tables and supplementary files (Rummagene). Names were converted to human gene symbols, whatever the organism studied; row order is not kept.

Column: 13046_2018_695_MOESM2_ESM.doc-0-Gene
Caption: PHB knockdown, microarray analyses of mRNA expression were performed in FL3-treated or PHB knockdown T**2**  List of cell cycle-related genes regulated by FL3 treatment or PHB knockdown in T24 cells using microarray analysis of mRNA expression. (DOC 94 kb)
Genes (81): ABL1, ANAPC2, ATM, ATR, AURKA, AURKB, BCCIP, BCL2, BIRC5, BRCA1, BRCA2, CASP3, CCNA2, CCNB1, CCNB2, CCNC, CCND1, CCND2, CCND3, CCNE1, CCNF, CCNG1, CCNG2, CCNH, CCNT1, CDC16, CDC20, CDC25A, CDC25C, CDC34, CDC6, CDK2, CDK4, CDK5R1, CDK5RAP1, CDK6, CDK7, CDK8, CDKN1A, CDKN1B, CDKN2A, CDKN2B, CDKN3, CHEK1, CHEK2, CKS1B, CKS2, CUL1, CUL2, CUL3, E2F1, E2F4, GTSE1, HUS1, KNTC1, KPNA2, MAD2L1, MAD2L2, MCM2, MCM3, MCM4, MCM5, MDM2, MKI67, MNAT1, NBN, RAD1, RAD17, RAD51, RAD9A, RB1, RBBP8, RBL1, RBL2, SERTAD1, SKP2, STMN1, TFDP1, TFDP2, TP53, WEE1
